Gene lists read by software from the paper's tables and supplementary files (Rummagene). Names were converted to human gene symbols, whatever the organism studied; row order is not kept.

Genes (6): EGFR, KEAP1, RB1, SMARCA4, STK11, TP53
Column: 41416_2026_3570_MOESM1_ESM.docx-3-Unnamed_0

Paper: PMC13740284
